Source: Rummagene, which extracts columns of genes from supplementary tables. Genes are given as human symbols even where the study used another organism, and not in the table's order.

Genes (10): FABP1, FABP12, FABP2, FABP3, FABP4, FABP5, FABP6, FABP7, FABP9, PMP2
Column: v1.xml-TABLE_1-Summary_of_the_role_of_FABP_isoforms_in_PC

Paper: PMC8059105
